Source: Rummagene, which extracts columns of genes from supplementary tables. Genes are given as human symbols even where the study used another organism, and not in the table's order.

Genes (6): C2, C3, C4A, C5, C6, C7
Column: 1752-153X-6-53.pdf-6-No; 1752-153X-6-53.nxml--No
Caption: characteristics of Polygoni Multiflori Radix for sale. Some were cut into irregular thick slices (0.7-**1**)  The contents of THSG, emodin and physcion in various specifications of Polygoni Multiflori Radix decoction pieces from Deqing county, Guangdong province, ChinaTHSGC1C2C3C4C5C6C7

Paper: PMC3406978
